Gene lists read by software from the paper's tables and supplementary files (Rummagene). Names were converted to human gene symbols, whatever the organism studied; row order is not kept.

Genes (14): CSF2, CSF3, CXCL8, IL10, IL13, IL15, IL17A, IL2, IL4, IL5, IL6, IL7, IL9, VEGFA
Column: cells-11-00470.nxml--Abbreviation
Caption: macrophage maturation state after EV treatment using a quantitative real-time polymerase chain reaction (qPCR) (**Table 2**)  List of Taqman genes used in qPCR expression analysisGAPDHIL12ATNFαIL1βCD206/MRC1IL10TGFβ1MCP1R/CCR2IDOVEGFAIL6

Genes (6): GAPDH, IDO1, IL10, IL12A, IL6, VEGFA
Column: cells-11-00470.nxml--Gene_ID

Paper: PMC8834243
